Source: Rummagene, which extracts columns of genes from supplementary tables. Genes are given as human symbols even where the study used another organism, and not in the table's order.

Genes (46): INTU, AP3M2, SCN2B, BTN3A1, TUBA3E, MTCH1, MNS1, TPST2, GPR4, SLCO4A1, LUM, VSIG4, PNISR, GGT5, CFAP263, IL33R, S1PR3, HMGN2, SMOC2, FURIN, LCN6, KCNN3, TLL2, FREM1, ZMAT1, DZIP3, NPTX2, ECM2, JAK1, MATN2, SDSL, FCN3, ITPK1, PTN, HTRA1, LAD1, ANOS1, HLTF, CD163, PDE5A, ITIH5, CSDC2, SERPINA3, TTC3, NRK, ASPN
Column: pharmaceuticals-18-01648.nxml-Table_1-Gene_Symbol

Genes (10): TP53, BCL2, HSP90AA1, HSP90AB1, SRC, STAT1, PIK3R1, STAT3, HIF1A, GRB2
Column: pharmaceuticals-18-01648.nxml-Table_2-Gene_Symbol

Paper: PMC12655320
